Paper: PMC6367716 (part 6 of 23)
Gene lists read by software from the paper's tables and supplementary files (Rummagene). Names were converted to human gene symbols, whatever the organism studied; row order is not kept.

Column: NIHMS1516330-supplement-7.xlsx-trunk_follicular-Unnamed_0
Caption: epidermal subpopulations between anatomic sites, utilizing differential gene expression analysis (Figure 5; Experimental Procedures; **Tables S5**)
Genes (1585): A2ML1, AADAC, AADACL2, AASDHPPT, ABCE1, ABHD17A, ABHD3, ABI3BP, ACAA2, ACAD9, ACADVL, ACIN1, ACO2, ACOT7, ACSBG1, ACSL3, ACTG1, ACTR10, ACTR3, ACTR6, ADAM15, ADAMTS1, ADAMTS4, ADIPOR1, ADK, ADM, ADRB2, ADSL, AGR3, AHCTF1, AHDC1, AHNAK, AHNAK2, AIF1L, AIG1, AIMP1, AIMP2, AK1, AKR1B1, AKR1C2, ALAS1, ALCAM, ALDH1A1, ALDH2, ALDH3B2, ALDH7A1, ALDH9A1, ALDOC, ALKBH5, ALOX15B, ANAPC11, ANAPC5, ANAPC7, ANGPTL4, ANKHD1, ANO1, ANP32E, ANXA1, ANXA2, ANXA8, AP5M1, APCDD1, APIP, APMAP, APPBP2, APPL1, APRT, ARB2A, AREG, ARF6, ARFGEF1, ARFRP1, ARGLU1, ARHGEF12, ARID1A, ARID4A, ARID5B, ARIH1, ARL4C, ARL4D, ARL5A, ARL5B, ARL6IP1, ARLN, ARMCX3, ARPC2, ARPC3, ARPC5, ASAH1, ASPN, ATAD2B, ATF3, ATF4, ATF6, ATF7IP, ATG101, ATG2A, ATL2, ATM, ATP1A1, ATP1B1, ATP2A2, ATP5F1B, ATP5F1C, ATP5F1E, ATP5MC3, ATP5ME, ATP5MF, ATP5MG, ATP5MJ, ATP5MK, ATP5PB, ATP5PD, ATP5PF, ATP5PO, ATP6AP2, ATP6V0E1, ATP6V1F, ATXN7, ATXN7L3B, AUTS2, AVPI1, B2M, BACH1, BAG1, BAG3, BAIAP2, BASP1, BAZ1A, BBC3, BCHE, BCL2A1, BCL6, BCLAF1, BDH2, BEX3, BEX4, BHLHE40, BHLHE41, BIRC3, BLMH, BLOC1S1, BLOC1S2, BLVRB, BMP2, BMP4, BMS1, BORCS6, BRD2, BRD8, BRI3, BTBD10, BTG1, BTG2, BTG3, BUD31, C12orf75, C14orf119, C1QTNF12, C1orf35, C1orf56, C4orf46, C5orf24, C5orf46, C6orf132, C6orf47, C6orf62, CAB39, CACNB4, CALCOCO2, CALD1, CALM1, CALML5, CAND1, CANX, CAPN2, CAPNS2, CARD16, CARD18, CARS1, CASP1, CASP14, CASP3, CAV1, CAV2, CAVIN1, CBR1, CBX4, CBX5, CBX6, CCDC12, CCDC3, CCDC47, CCDC51, CCL19, CCL27, CCM2, CCN1, CCND2, CCNG2, CCNI, CCNL1, CCNL2, CCSER2, CCT2, CCT5, CCT7, CCZ1, CD14, CD151, CD24, CD2AP, CD36, CD44, CD58, CDC20, CDC42, CDC42EP4, CDC42SE2, CDC50A, CDCA7, CDK19, CDK2, CDK2AP2, CDK4, CDKN1A, CDKN1B, CDKN2B, CDKN2D, CDV3, CEBPA, CEBPB, CEBPD, CEBPZ, CENPA, CENPL, CERS3, CFAP20, CFDP1, CFLAR, CHAF1A, CHCHD1, CHCHD2, CHCHD5, CHD9, CHI3L1, CHMP1B, CHMP2A, CHMP4A, CHMP4C, CHORDC1, CHPF, CHPT1, CHTF8, CIART, CIDEA, CILK1, CIRBP, CITED2, CKAP4, CKAP5, CKMT1A, CKS2, CLCA2, CLCA4, CLCN3, CLDN1, CLIP1, CLN8, CLP1, CLSTN1, CMC2, CMPK1, CMTR2, CNDP2, CNFN, CNIH4, CNN3, CNOT12, CNP, CNPY2, COA1, COIL, COL14A1, COL18A1, COMMD1, COMMD10, COMMD7, COMTD1, COPB2, COPS8, COPS9, COPZ2, COQ10B, COX4I1, COX5A, COX5B, COX6A1, COX6B1, COX6C, COX7A2, COX7A2L, COX7B, COX7C, COXFA4, CPNE3, CRABP1, CRABP2, CREBRF, CRIP1, CRIP2, CRK, CROT, CRTAP, CRYM, CRYZ, CSNK1E, CSRNP1, CST1, CST3, CST6, CSTA, CSTB, CTDNEP1, CTSC, CWC15, CWC22, CWH43, CXCL14, CXCL2, CYP3A5, CYP4B1, CYP4F12, CYSLTR1, CYTIP, CZIB, DBI, DCN, DCP1A, DCT, DCUN1D1, DCUN1D5, DCXR, DDIT3, DDIT4, DDX1, DDX17, DDX18, DDX3Y, DDX60, DEDD2, DEFB1, DENR, DGCR2, DHRS1, DHX29, DIAPH1, DIO2, DKK3, DLK1, DLL1, DLX5, DMAC1, DMKN, DNAJA1, DNAJB6, DNAJB9, DNAJC10, DNAJC15, DNPH1, DOCK7, DONSON, DPY30, DSC2, DSC3, DSE, DSG1, DSP, DUSP1, DUSP10, DUSP23, DUSP4, DUSP5, DUSP6, DVL2, DYNC1I2, DYNC1LI2, DYNLL2, DYNLT1, ECH1, ECHDC1, ECHS1, EDN1, EEF1A1, EEF2, EFEMP1, EFHD2, EFNA1, EFNA3, EFNB1, EGLN3, EGR1, EGR2, EGR3, EHD1, EIF1, EIF1AY, EIF2B3, EIF2S2, EIF3B, EIF3D, EIF3G, EIF3J, EIF3K, EIF3L, EIF4G2, EIF6, ELL, ELOB, ELOVL4, ELP6, EMC3, EMC7, EMP1, EMP2, ENDOD1, ENOSF1, ENSA, ENY2, EPHA2, EPHB3, EPHX2, EPOP, EPPK1, ERF, ERGIC2, ERRFI1, ESCO1, ETFA, ETFB, ETS2, ETV5, EVA1C, EVPL, EXOC5, EXOSC10, EXOSC8, EXPH5, EZR, F2RL1, F3, FAABTP, FABP5, FABP7, FAF2, FAM107B, FAM162A, FAM89B, FBL, FBXO22, FBXO9, FDPS, FGFBP1, FGFR1OP2, FGFR3, FHL1, FJX1, FKBP1A, FKBP2, FKBP3, FKBP5, FKBP9, FKBPL, FLG, FLNA, FNBP1L, FNBP4, FNDC3A, FOS, FOSB, FOSL2, FOXO3, FRAT2, FSAF1, FSCN1, FST, FSTL1, FTH1, FTL, FTSJ3, FUBP1, FUS, FXYD3, G2E3, G3BP1, GADD45A, GADD45B, GALNT11, GALNT3, GART, GAS1, GAS2L1, GAS6, GATA3, GATAD2A, GBP6, GEM, GGCT, GGH, GHITM, GIGYF2, GJB2, GJB6, GNA11, GNAI2, GNAL, GOLGB1, GOLM1, GPATCH2L, GPC1, GPR15LG, GPSM2, GPX1, GPX3, GPX4, GRHL1, GRHL2, GRHPR, GSE1, GSN, GSTA3, GSTA4, GSTM3, GSTP1, GTF2H5, GTF3C6, H1-10, H1-2, H1-3, H2AC6, H2AX, H2AZ1, H2BC11, H2BC15, H2BC21, H2BC5, H3-3A, H3-3B, HACD3, HADHA, HADHB, HAPSTR1, HAUS2, HBEGF, HCAR3, HDAC2, HDAC5, HDGF, HDIP1, HEATR1, HECTD1, HELLS, HERC2, HERPUD1, HES2, HES6, HEXIM1, HIGD2A, HIKESHI, HINT1, HIPK3, HJURP, HLA-A, HLA-B, HLA-C, HLA-DQA2, HLA-E, HLA-F, HMGA1, HMGB1, HMGCR, HMGCS2, HMGN3, HMGXB3, HNMT, HNRNPA0, HNRNPA2B1, HNRNPA3, HNRNPC, HNRNPH1, HNRNPUL1, HNRNPUL2, HOOK2, HOXA5, HOXA7, HOXA9, HOXC10, HOXC9, HP1BP3, HPF1, HPGD, HPGDS, HSBP1, HSBP1L1, HSD17B14, HSD17B4, HSDL2, HSF1, HSF2, HSP90AA1, HSP90AB1, HSP90B1, HSPA1A, HSPA2, HSPB1, HSPD1, HSPE1, HTATIP2, ID1, ID2, ID3, ID4, IDH2, IER2, IER3, IER5, IFFO2, IFI27, IFI6, IFIT2, IFRD1, IFT22, IFT81, IGF2, IGFBP5, IGFBP7, IGFL3, IK, IL18, IL33, IL34, ILF2, ING1, ING2, INSR, INTS13, INTS6, IP6K2, IPMK, IPO5, IPO7, IRAG2, IRAK4, IRF1, IRF2, IRF2BPL, IRF6, IRS2, IRX2, IRX3, ISG15, ITGA3, ITGB1BP1, ITM2B, ITPR2, ITPRIP, JAG1, JAGN1, JARID2, JMJD6, JUN, JUNB, KAT7, KDELR2, KDM1A, KDM2A, KDM5B, KDM6B, KDSR, KIAA1217, KIF1B, KIF20B, KIFAP3, KIFBP, KLF10, KLF11, KLF4, KLF5, KLF6, KLF9, KLHL21, KLK11, KLK8, KNOP1, KPLCE, KPNA2, KPNA4, KREMEN1, KRT1, KRT10, KRT13, KRT14, KRT17, KRT19, KRT2, KRT5, KRT80, KRTCAP2, KRTDAP, LACTB, LAD1, LAMA3, LAMB3, LAMP2, LAMTOR4, LAMTOR5, LAPTM4A, LARP7, LARS1, LBH, LBR, LCP1, LDAF1, LDHA, LEPROT, LGALS3, LGALS3BP, LGALS7, LGI3, LIG1, LITAF, LMNA, LMO1, LPAR6, LRATD1, LRATD2, LRBA, LRIF1, LRPAP1, LRRC75A, LSM5, LSP1, LSR, LTB4R2, LTBP4, LTV1, LUC7L3, LUZP1, LYNX1, LYPD3, LZTS1, MACROD1, MAFF, MAFG, MAGED2, MAL, MAL2, MAP1B, MAP1LC3A, MAP1LC3B, MAP2K2, MAP2K3, MAP3K8, MAP7D1, MAPKAPK2, MAPKAPK3, MARCHF1, MARCHF7, MARCKS, MARK2, MATN2, MAX, MBOAT2, MBTPS1, MCC, MCL1, MCM7, MCTS1, MDH1, MED26, MEST, METTL5, MFGE8, MFSD2A, MGST1, MGST2, MGST3, MIA3, MICA, MICOS10, MICOS13, MID1IP1, MIDEAS, MIDN, MIER1, MINDY2, MIS18BP1, MKNK2, MLEC, MLF1, MLF2, MLX, MLXIP, MMAB, MMP28, MOB1A, MORF4L1, MPC1, MPHOSPH10, MPZL2, MRPL13, MRPL14, MRPL15, MRPL20, MRPL21, MRPL23, MRPL27, MRPL36, MRPL41, MRPL42, MRPL47, MRPL51, MRPL55, MRPS10, MRPS16, MRPS18A, MRPS21, MRPS25, MRPS5, MSH2, MSMO1, MT-ATP6, MT-CO1, MT-CO2, MT-ND1, MT-ND2, MT-ND3, MT-ND6, MT1E, MT1G, MT1M, MT1X, MT2A, MTCH2, MTERF2, MTERF4, MTHFD2L, MTLN, MTX2, MUC15, MUCL1, MXI1, MYADM, MYC, MYL12A, MYL12B, MYL6, MYLIP, MYO1C, MYO6, MYO9A, MYOF, MZT2B, N4BP2L2, NAE1, NAGK, NARS1, NBL1, NBN, NBPF14, NCBP2, NCCRP1, NCK1, NCOA7, NCOR2, NDN, NDUFA1, NDUFA12, NDUFA2, NDUFA3, NDUFA6, NDUFA9, NDUFAB1, NDUFAF2, NDUFAF3, NDUFAF4, NDUFAF8, NDUFB10, NDUFB2, NDUFB3, NDUFB4, NDUFB5, NDUFB7, NDUFB8, NDUFC1, NDUFC2, NDUFS1, NDUFS5, NDUFS6, NDUFV2, NDUFV3, NEDD8, NEDD9, NEU1, NFIB, NFIX, NFKBIA, NFKBID, NFKBIZ, NGLY1, NINJ1, NIT2, NKTR, NLRP1, NME1, NME3, NMU, NOP14, NOP2, NOP53, NOP58, NOSIP, NPAT, NR1D1, NR4A1, NR4A2, NRARP, NSL1, NSMCE1, NSMCE4A, NSUN6, NT5C, NT5C3B, NTRK2, NUAK1, NUAK2, NUCKS1, NUCLEOLIN, NUDCD2, NUDT2, NUDT9, NUP160, NUP35, NUP93, NUPR1, NUSAP1, NXF1, NXT1, OAT, OGFR, OLFM2, ORAI3, OSER1, OST4, OSTC, OTUD1, OVOL1, P3H2, PA2G4, PABPC1, PABPN1, PAK1IP1, PAK6, PALMD, PAMR1, PAPSS1, PARD3, PCBP2, PCF11, PCM1, PCMT1, PCMTD1, PCMTD2, PCNT, PCSK2, PDCD4, PDCD5, PDCD6IP, PDCD7, PDHA1, PDIA3, PDIA6, PDK4, PDLIM1, PEDS1, PELI1, PER1, PER2, PERP, PET100, PEX3, PFDN5, PFN1, PGF, PGK1, PGM2, PGRMC1, PHACTR2, PHB1, PHF13, PHF14, PHF23, PHF6, PHGDH, PHLDA1, PHPT1, PHYHIP, PIGX, PIK3C2G, PIK3C3, PIM1, PIM2, PIM3, PIP5K1A, PITPNB, PITX2, PKM, PLAC9, PLAGL1, PLEC, PLEKHA5, PLEKHH3, PLEKHN1, PLIN2, PLK2, PLK3, PLPP2, PLPPR4, PLS3, PMAIP1, PMEL, PMEPA1, PMPCA, PMVK, PNISR, PNPLA2, PNPT1, PNRC1, PNRC2, POF1B, POLR1D, POLR2J3, POMP, PON2, POSTN, POU2F2, POU3F1, PPA2, PPARA, PPDPF, PPFIA3, PPIA, PPIC, PPIL3, PPM1D, PPM1G, PPP1R10, PPP1R11, PPP1R13L, PPP1R14B, PPP1R14C, PPP1R15A, PPP1R2, PPP2R2A, PRDX1, PRDX2, PRDX4, PRELP, PRKAR2A, PRKDC, PRMT2, PRNP, PRP4K, PRR14, PRR7, PSMA1, PSMA3, PSMA4, PSMA5, PSMA7, PSMB1, PSMB2, PSMB3, PSMB6, PSMB8, PSMB9, PSMC5, PSMD1, PSMD13, PSMD7, PSMD8, PSMG4, PTCD3, PTGER4, PTGES3, PTGR1, PTN, PTOV1, PTP4A1, PTP4A2, PTPMT1, PTPN12, PWP1, PXMP2, PYCARD, PYDC1, PYGB, RAB10, RAB21, RAB25, RAB2A, RAB30, RAB32, RAB3D, RACK1, RAD50, RAI14, RALB, RALGAPA1, RALGDS, RALGPS2, RAMAC, RAN, RANBP6, RANGRF, RARS1, RASGEF1B, RB1, RBBP6, RBBP7, RBM3, RBM33, RBM39, RBM6, RBX1, RCN2, RDH11, REEP5, REL, REST, RETREG1, REXO2, RFK, RGCC, RGS16, RGS2, RHCG, RHEB, RIF1, RIPK2, RIPK4, RLIG1, RNASE6, RNASEH2C, RNASET2, RND3, RNF138, RNF139, RNF187, RNF43, RNH1, RNPS1, RO60, ROCK2, RPAP2, RPL11, RPL12, RPL13, RPL14, RPL15, RPL18, RPL18A, RPL19, RPL22L1, RPL23, RPL24, RPL29, RPL3, RPL30, RPL32, RPL36AL, RPL37A, RPL39, RPL4, RPL8, RPL9, RPLP0, RPLP1, RPP38, RPS10, RPS13, RPS15, RPS16, RPS17, RPS18, RPS19, RPS2, RPS20, RPS24, RPS25, RPS26, RPS29, RPS3A, RPS4X, RPS4Y1, RPS5, RPS6, RPS7, RPS9, RRAGC, RRAS, RRP7A, RSRP1, RTRAF, RUNX3, RWDD1, S100A10, S100A11, S100A16, S100A2, S100A6, S100A7, S100A8, S100A9, SAA1, SACK1B, SAFB2, SAR1B, SBSN, SC5D, SCAF11, SCAF4, SCAMP1, SCAMP4, SCFD1, SCP2, SCPEP1, SDC4, SDHC, SEC11A, SEC11C, SEC61B, SEC62, SEH1L, SELENOP, SELENOS, SEMA3C, SEMA4A, SEPTIN11, SEPTIN7, SERF2, SERPINA12, SERPINB13, SERPINB3, SERPINB4, SERPINB7, SERPINF1, SERTAD1, SERTAD2, SERTAD3, SET, SF3A2, SFPQ, SFT2D1, SGCE, SGK1, SH3BGRL, SH3BP5, SH3GL1, SH3GLB1, SH3YL1, SHOC2, SHPRH, SIAH1, SIAH2, SIRAL2, SIRT2, SKP1, SLC1A5, SLC24A5, SLC25A11, SLC25A25, SLC25A46, SLC27A3, SLC2A1, SLC38A2, SLC38A5, SLC39A10, SLC3A2, SLC45A2, SLCO3A1, SLIRP, SLURP1, SMARCA5, SMARCAD1, SMARCC1, SMC3, SMIM14, SMIM15, SMIM30, SMIM5, SMIM7, SMOC2, SMURF2, SNAI1, SNAI2, SNRK, SNRNP25, SNRNP35, SNRPE, SNTB2, SNX6, SOAT1, SOCS3, SOD3, SON, SORBS3, SORD, SORT1, SOSTDC1, SOX15, SOX4, SOX9, SPCS2, SPPL3, SPRR1B, SPRR2E, SPRY1, SPRYD7, SPSB1, SQLE, SRD5A3, SREK1IP1, SRM, SRP14, SRP72, SRP9, SRPRA, SRRM1, SRSF2, SRSF7, SS18L2, SSBP1, SSR4, ST14, ST3GAL5, ST6GALNAC2, STAMBP, STAT3, STING1, STIP1, STK25, STMP1, STX11, STX8, STXBP3, SUB1, SUCNR1, SUDS3, SUGT1, SULT1E1, SUMO2, SUN1, SUZ12, SYT8, TAF12, TAF7, TAGLN2, TALDO1, TANK, TAP1, TAPBP, TARS1, TBCA, TBCC, TBX3, TCEA3, TCEAL4, TCEAL8, TCEAL9, TCF12, TCF25, TCF4, TCF7L2, TCHP, TCP1, TDG, TENT5A, TENT5B, TENT5C, TEX9, TFAP2A, TGFB1, TGFBI, TGIF1, TGM1, THAP1, THAP2, THOC2, THOC6, THRAP3, THUMPD2, TIA1, TIAM1, TIMM10, TIMM13, TIMM8B, TIMP1, TIMP3, TIPARP, TIPRL, TJP1, TLE1, TLE3, TM7SF3, TM9SF3, TMA7, TMBIM6, TMEM128, TMEM147, TMEM154, TMEM160, TMEM203, TMEM205, TMEM230, TMEM237, TMEM254, TMEM33, TMEM45A, TMEM59, TMEM87A, TMF1, TMOD3, TMPO, TMSB10, TMSB4X, TMTC3, TNC, TNFAIP3, TNFRSF18, TNFRSF21, TNFSF10, TNNI2, TNS4, TOB1, TOB2, TPM1, TPPP3, TRAFD1, TRAPPC2L, TRAPPC6A, TRIB1, TRIM29, TRIM63, TRIP10, TRMT13, TRPM7, TSC22D1, TSC22D2, TSC22D3, TSC22D4, TSLIG2, TSN, TSPAN13, TSPAN14, TSPAN4, TSPYL1, TSPYL2, TTC14, TTC3, TTLL12, TUBA1B, TUBB, TUBB2A, TUBB2B, TUFM, TUFT1, TXNDC17, TXNDC9, TXNIP, TYSND1, U2AF1, U2SURP, UAP1, UBB, UBE2K, UBE2L3, UBE2R2, UBE2S, UBE3A, UBL3, UBL5, UBLCP1, UBQLN1, UBR4, UBR5, UBXN1, UBXN4, UCHL3, UFSP2, UQCC2, UQCC5, UQCR10, UQCR11, UQCRB, UQCRC2, UQCRFS1, UQCRH, UQCRQ, USP33, USP34, USP38, UTRN, VAMP2, VAMP5, VCF2, VMA22, VPS26A, VPS29, VPS35, VPS36, VPS4B, VRK1, WAC, WBP2, WDR26, WDR36, WDR70, WDR73, WEE1, XPA, XRCC5, XRCC6, XRN2, YARS1, YBX1, YBX3, YIPF4, YPEL5, YTHDC2, YWHAE, YWHAH, YWHAQ, YY1, ZBED2, ZBTB10, ZBTB16, ZBTB38, ZBTB43, ZBTB7A, ZBTB7B, ZC3H12A, ZFAND5, ZFC3H1, ZFP36, ZFP36L1, ZFP36L2, ZFYVE16, ZG16B, ZKSCAN1, ZMAT2, ZMAT3, ZMYM4, ZMYND11, ZNF138, ZNF165, ZNF281, ZNF296, ZNF331, ZNF33A, ZNF37A, ZNF385A, ZNF431, ZNF57, ZNF574, ZNF581, ZNF622, ZNF638, ZNF703, ZNF770, ZNF800, ZNF823, ZNF91, ZNG1A, ZRANB2

Column: NIHMS1516330-supplement-7.xlsx-foreskin_channel-Unnamed_0
Caption: epidermal subpopulations between anatomic sites, utilizing differential gene expression analysis (Figure 5; Experimental Procedures; **Tables S5**)
Genes (2086): A2ML1, AADAC, AAMDC, AAMP, AASDH, ABCC5, ABCE1, ABCF1, ABI2, ABL2, ACAA2, ACADVL, ACAP2, ACBD5, ACBD6, ACIN1, ACSL3, ACSL4, ACTA2, ACTB, ACTL6A, ACTN1, ACTN4, ACTR10, ACTR1A, ACTR2, ACTR3, ACTR6, ACVR2A, ADAM10, ADAM15, ADAR, ADGRL3, ADH5, ADIRF, ADK, ADM, ADRB2, AFDN, AGGF1, AGO3, AHCY, AHDC1, AHNAK2, AK1, AKAP9, AKR1C3, AKT2, ALCAM, ALDH1A1, ALDH3A2, ALDH3B2, ALDOA, ALDOC, ALG3, ALKBH7, AMD1, ANAPC11, ANAPC16, ANAPC5, ANKH, ANKIB1, ANKRD22, ANKRD28, ANKRD36, ANKRD36C, ANKRD37, ANKRD39, ANKRD9, ANP32A, ANXA1, ANXA2, ANXA3, ANXA4, ANXA7, ANXA8, ANXA8L1, AP2M1, AP3B1, APC, APH1A, APIP, APP, APPBP2, APPL1, AQR, ARB2A, ARCN1, ARF6, ARFGEF1, ARGLU1, ARHGAP10, ARHGAP18, ARHGAP5, ARHGDIA, ARHGEF12, ARHGEF28, ARID1A, ARID5B, ARL4A, ARL4D, ARL6IP5, ARL6IP6, ARLN, ARPC1B, ARPC2, ARPC3, ARPC5, ARPC5L, ARRDC4, ASAH1, ASB8, ASCC3, ASH1L, ASPG, ASS1, ATAD1, ATAD2, ATAD2B, ATAD5, ATF3, ATF4, ATF5, ATF6, ATF7IP, ATG2A, ATG5, ATL2, ATM, ATOSB, ATP10D, ATP11B, ATP1B1, ATP1B3, ATP2C1, ATP5F1C, ATP5F1E, ATP5ME, ATP5MG, ATP6AP2, ATP6V0D1, ATP6V0E1, ATP6V0E2, ATRX, ATXN2, ATXN7L3B, AUP1, AURKAIP1, AURKB, AVPI1, AZI2, B2M, B3GAT3, B4GALT1, BABAM1, BACH1, BAD, BAG5, BAIAP2, BAP1, BAZ1B, BAZ2A, BAZ2B, BBC3, BBLN, BCAM, BCHE, BCL11A, BCL11B, BCL7A, BCL7C, BCLAF1, BDH2, BDP1, BEX3, BEX4, BHLHE40, BICD2, BICDL2, BIRC2, BIRC3, BIRC6, BLTP1, BLVRB, BMAL1, BMP2, BMP7, BMS1, BPGM, BPTF, BRCA1, BRD2, BRD4, BRMS1, BROX, BRWD1, BTF3, BTF3L4, BTG2, BZW1, BZW2, C11orf58, C12orf57, C12orf75, C15orf61, C19orf33, C1D, C21orf91, C5orf24, C6orf132, C6orf62, CACYBP, CADM1, CALCOCO1, CALCOCO2, CALD1, CALML3, CALML5, CALR, CALU, CAND1, CANX, CAPN7, CAPNS2, CAPZA2, CARD18, CARHSP1, CARS1, CASP1, CASP6, CASP8AP2, CBR1, CBR3, CBX1, CBX3, CBX4, CBX5, CBY1, CCDC14, CCDC167, CCDC3, CCDC47, CCDC6, CCDC66, CCDC90B, CCL27, CCN2, CCNB2, CCND1, CCND2, CCND3, CCNL1, CCNL2, CCNT2, CCP110, CCPG1, CCSER2, CCT3, CCT5, CD109, CD164, CD24, CD44, CD46, CD59, CD63, CD9, CD99, CDA, CDC26, CDC40, CDC42, CDC42BPA, CDC42EP1, CDC50A, CDC5L, CDC6, CDC73, CDCA7, CDH1, CDH13, CDHR1, CDK12, CDK2AP2, CDK5RAP2, CDK6, CDKN1A, CDKN1C, CDKN2B, CDKN2C, CDKN2D, CDT1, CEBPA, CEBPB, CEBPD, CENPF, CENPH, CEP104, CEP350, CEP78, CERS3, CERT1, CES2, CFAP251, CFDP1, CHCHD10, CHCHD6, CHD3, CHD7, CHD9, CHID1, CHMP1B, CHMP5, CHORDC1, CHP1, CIAPIN1, CIART, CILK1, CITED2, CKLF, CKS1B, CLCA4, CLCN3, CLDN1, CLDND1, CLIC1, CLIC3, CLOCK, CLPX, CLSTN1, CMAS, CMPK1, CMYA5, CNN2, CNN3, CNOT2, CNOT4, CNTRL, COA1, COA3, COA6, COBLL1, COG4, COL18A1, COL4A5, COMMD2, COMMD4, COMMD6, COMMD7, COPB1, COPB2, COPS2, COX6A1, COX6B1, COX7C, COXFA4, COXFA4L2, CPEB2, CPNE3, CPQ, CPSF2, CPSF6, CRABP1, CRABP2, CRBN, CRCP, CREB1, CRIP1, CRIP2, CRIPT, CRYZ, CRYZL1, CSAD, CSDE1, CSNK1E, CSNK1G3, CSNK2A1, CSRNP1, CSRP2, CST6, CSTB, CTBP1, CTDSPL, CTDSPL2, CTNNA1, CTSB, CTSC, CTSD, CTTNBP2NL, CUEDC2, CUL5, CWC27, CWF19L2, CXADR, CXCL14, CXCL2, CYB5A, CYB5R3, CYBA, CYBRD1, CYCS, CYP20A1, CYP27A1, CYP3A5, CYSLTR1, CYSTM1, DBI, DBP, DCAF6, DCN, DCP2, DCT, DCXR, DDIT3, DDIT4, DDX1, DDX10, DDX17, DDX24, DDX39B, DDX3Y, DDX46, DDX5, DDX59, DDX6, DEDD2, DEGS1, DEGS2, DERA, DERL2, DESI1, DGKA, DHCR24, DHFR, DHX9, DICER1, DIPK2A, DKK3, DLG1, DLK2, DLST, DLX3, DNAJB14, DNAJC10, DNAJC15, DNAJC4, DNASE1L3, DNM1L, DNMT1, DNPH1, DOCK1, DOCK7, DONSON, DPM1, DPM2, DPYSL2, DSC1, DSC3, DSE, DSG1, DSP, DST, DTWD1, DTYMK, DUSP1, DUSP11, DUSP14, DUSP2, DUSP4, DUT, DYNC1H1, DYNC1I2, DYNC1LI2, DYNC2I2, DYNLL1, DYNLT1, EBAG9, EBPL, ECH1, ECHDC1, ECHDC2, ECRG4, EDN1, EDN3, EDNRB, EEF1A1, EEF1B2, EEF1D, EEF2, EFHD2, EFNA1, EFNA3, EGR1, EGR3, EHBP1, EHD1, EHD4, EHF, EHMT1, EID1, EIF1, EIF1AX, EIF1AY, EIF2AK1, EIF2AK2, EIF2AK4, EIF2B3, EIF3D, EIF3E, EIF3F, EIF3G, EIF3H, EIF3I, EIF3L, EIF4A2, EIF4E, EIF4G2, EIF4G3, ELF1, ELF3, ELL, ELL2, ELOA, ELOC, ELOVL4, ELOVL5, ELP5, ELP6, EMB, EMC2, EMD, EML2, EMP1, EMP2, EMX2, ENDOD1, ENO1, EPB41, EPC1, EPCAM, EPHA2, EPHB3, EPHB6, EPM2AIP1, EPN2, EPRS1, ERBB3, ERBIN, ERC1, ERF, ERGIC3, ERH, ERLIN1, ERP44, ESRRA, ETFB, ETS1, ETV3, EVI5, EXOC5, EXOC6B, EXOC7, EXOSC3, EXOSC7, EXOSC8, EZR, FABP5, FABP7, FAM111B, FAM114A1, FAM120AOS, FAM177A1, FAM25A, FAM3C, FARP1, FASTKD2, FAT1, FAU, FBL, FBRS, FBXL3, FBXL5, FBXO2, FBXO21, FBXO33, FBXO9, FBXW5, FCGBP, FCGRT, FDPS, FERMT1, FGD6, FGF7, FGFBP1, FGFR1, FGFR3, FHL2, FILIP1L, FKBP11, FKBP5, FLNA, FLNB, FMO1, FNBP1, FNBP1L, FNBP4, FNDC3A, FOS, FOSB, FOSL1, FOXC1, FOXN3, FRA10AC1, FRAT2, FRG1, FRMD4A, FRMD4B, FRMD6, FRYL, FSCN1, FSTL1, FTL, FUBP1, FXYD5, FXYD6, FYN, FYTTD1, FZD6, G2E3, G3BP2, GABARAPL2, GADD45A, GADD45B, GADD45G, GADD45GIP1, GALNT1, GALNT3, GALT, GAPDH, GAS1, GAS2L1, GAS6, GATAD2A, GCFC2, GCHFR, GCLC, GEM, GGPS1, GIGYF2, GINS2, GIPC1, GJA1, GJB1, GJB3, GLCE, GLO1, GLYR1, GMCL1, GMPR, GNA11, GNA15, GNAI2, GNAS, GNB1, GNB2, GNL1, GNL3, GNPDA1, GNPTAB, GOLGA4, GOLIM4, GOSR1, GPAA1, GPATCH2L, GPATCH8, GPBP1, GPBP1L1, GPI, GPR155, GPRC5C, GPX4, GRB2, GRB7, GRHL1, GSDMC, GSK3B, GSTA4, GSTK1, GSTM3, GSTP1, GSTZ1, GTF2A2, GTF2I, GTF3C1, GYG1, GYPC, H1-0, H1-1, H1-10, H1-4, H1-5, H2AC6, H2AX, H2AZ1, H2BC11, H2BC21, H2BC5, H3-3A, H4C3, HACD3, HADHA, HAPSTR1, HBEGF, HBP1, HBS1L, HDAC1, HDAC2, HDIP1, HEATR1, HELLS, HELZ, HERC2, HEXIM1, HIKESHI, HLA-A, HLA-B, HLA-C, HLA-DQB1, HLA-E, HLTF, HM13, HMGA1, HMGB1, HMGB2, HMGCS2, HMGN1, HMGN2, HMGN3, HMGN5, HMGXB4, HMMR, HMOX1, HNMT, HNRNPA1, HNRNPA2B1, HNRNPA3, HNRNPC, HNRNPDL, HNRNPF, HNRNPH1, HNRNPH2, HNRNPK, HNRNPM, HNRNPR, HNRNPU, HOXA5, HP1BP3, HPGD, HRAS, HSBP1, HSBP1L1, HSD17B10, HSP90AA1, HSP90AB1, HSP90B1, HSPA1B, HSPA2, HSPA4, HSPA5, HSPA6, HSPB1, HSPD1, HSPE1, HSPH1, HTATSF1, HTRA1, HUWE1, IBTK, ICE1, ICE2, ID1, ID2, ID3, ID4, IER2, IER3, IER5, IER5L, IFFO2, IFI16, IFI27, IFITM2, IFITM3, IFNGR1, IFNGR2, IFRD1, IFT22, IFT25, IGF2, IGFBP2, IGFBP5, IGFBP6, IGFBP7, IL13RA1, IL1R2, IL20RA, IL20RB, IL6ST, ILF2, ILF3, ILRUN, IMMT, IMPACT, IMPDH2, ING1, ING2, ING4, INO80D, INTS6, IPPK, IRAG2, IRF1, IRF2BP2, IRF2BPL, IRS2, IRX2, IRX3, ITGA2, ITGA6, ITGB1, ITGB3BP, ITGB8, ITM2A, ITM2B, ITM2C, ITPR2, ITPRID2, ITPRIP, IWS1, JAGN1, JARID2, JMJD1C, JTB, JUN, JUNB, JUND, JUP, KAT6A, KCTD20, KCTD5, KDELR2, KDM5B, KDM6B, KIAA1217, KIDINS220, KIF1B, KIF3A, KIF4A, KIFAP3, KLF3, KLF4, KLF5, KLF6, KLHDC8B, KLHL21, KLHL42, KLK1, KLK10, KLK11, KMT2C, KMT2E, KMT5B, KNOP1, KPNA2, KREMEN1, KRT1, KRT13, KRT15, KRT16, KRT17, KRT18, KRT19, KRT2, KRT5, KRT6B, KRT79, KRT8, KRT80, KRTDAP, LACTB, LAD1, LAMA3, LAPTM4A, LARP1, LARP4, LARS1, LAS1L, LBR, LCORL, LDHA, LDHB, LDLR, LENG1, LEO1, LEPROT, LGALS3, LGALS3BP, LGALS7B, LGR4, LIMCH1, LIN7C, LMBRD1, LMNA, LMO4, LMO7, LNPEP, LPAR6, LPCAT2, LPGAT1, LPP, LRATD2, LRBA, LRIF1, LRIG3, LRPPRC, LRRC1, LRRC75A, LRRC8A, LRRFIP1, LSM14A, LSM4, LSM6, LSR, LTAP1, LTB4R2, LTN1, LUC7L, LURAP1L, LY6D, LYAR, LYPD3, LYRM4, LYSET, LZIC, MAB21L4, MACF1, MAF, MAFB, MAFF, MAFG, MAGED2, MAGEF1, MAGOHB, MANF, MAP1B, MAP1LC3B, MAP2K2, MAP2K3, MAP3K8, MAP4, MAP4K5, MAP7, MAP7D1, MAPKAP1, MAPKAPK2, MAPKAPK3, MARCHF6, MARCHF7, MARCKS, MARCKSL1, MARK3, MAST4, MAZ, MBNL2, MBOAT2, MBTPS1, MCC, MCL1, MCM3, MCM6, MCRIP1, MDH1, MDN1, MEA1, MED17, MED26, MEF2A, MEF2C, MEIS2, MEPCE, MESD, MEST, METTL16, MFAP1, MGAT1, MGLL, MGME1, MGST1, MGST2, MIB2, MID1IP1, MIDN, MIF, MINDY2, MITD1, MKKS, MKLN1, MKNK2, MLANA, MLEC, MLF2, MLLT10, MLPH, MMAB, MMP28, MOB1A, MOB2, MOB4, MOCS2, MOK, MORC3, MORF4L1, MORF4L2, MOSPD1, MPHOSPH6, MPHOSPH8, MPLKIP, MPZL1, MPZL2, MRE11, MRPL1, MRPL10, MRPL13, MRPL14, MRPL20, MRPL21, MRPL22, MRPL23, MRPL24, MRPL28, MRPL42, MRPS10, MRPS18B, MRPS21, MRPS23, MRPS31, MRPS7, MSH2, MSH3, MSH6, MSI2, MSMO1, MT-ATP6, MT-CO1, MT-CYB, MT-ND1, MT-ND2, MT-ND4, MT-ND4L, MT-ND5, MT-ND6, MT1E, MT1H, MT1M, MT1X, MT2A, MTCH1, MTERF2, MTR, MTRES1, MTREX, MTSS1, MUC15, MXRA5, MYADM, MYC, MYCBP2, MYL12A, MYL12B, MYL6, MYLIP, MYNN, MYO1B, MYO1C, MYO1D, MYO6, MYO9A, MYOF, MZT1, MZT2B, N4BP2, N4BP2L2, NAA15, NAB1, NACA, NAE1, NAGK, NAP1L1, NAP1L4, NARS1, NBAS, NBDY, NBEAL1, NBL1, NBN, NBPF19, NCBP2, NCBP3, NCK1, NCKAP5, NCOA3, NDE1, NDFIP2, NDN, NDRG1, NDUFA10, NDUFA11, NDUFAB1, NDUFAF3, NDUFB10, NDUFB11, NDUFB2, NDUFB8, NDUFC2, NDUFS5, NDUFV3, NEK8, NELFCD, NEO1, NEU1, NF1, NFAT5, NFE2L1, NFIA, NFIC, NFIX, NFKB2, NFKBIA, NFKBID, NFKBIE, NFKBIZ, NHSL3, NIBAN2, NINJ1, NIP7, NIPBL, NKTR, NME3, NMI, NMRK1, NMT2, NOP14, NOP53, NOP58, NPC2, NPIPB5, NPM1, NQO1, NR1D1, NR4A1, NR4A2, NRBP1, NRDC, NSA2, NSD1, NSD3, NSL1, NSMCE4A, NTAN1, NTPCR, NUAK2, NUCB2, NUCLEOLIN, NUDCD2, NUDT16L1, NUFIP2, NUMB, NUP107, NUP35, NUP93, NUTF2, NVL, NXF1, OCIAD2, ODC1, ORC4, ORC6, OS9, OSBPL8, OSGEP, OSTC, OVOL1, OXA1L, P2RY1, P4HA2, P4HB, PABPC1, PABPN1, PACSIN3, PAFAH1B1, PAIP1, PAIP2, PAK6, PALS1, PAMR1, PAPOLA, PARD6G, PARP1, PARP14, PATJ, PAXBP1, PBRM1, PBX1, PCBP2, PCDH7, PCID2, PCM1, PCMTD1, PCMTD2, PCNP, PCNT, PDCD4, PDCD6, PDGFA, PDHA1, PDHB, PDIA3, PDIA4, PDIA6, PDK1, PDLIM1, PDLIM2, PDLIM3, PDS5B, PDZD8, PDZK1IP1, PEG10, PER1, PER2, PET100, PFDN5, PFKP, PFN1, PFN2, PGAP1, PGF, PGP, PHAX, PHB2, PHF3, PHF6, PHGDH, PHIP, PHLDA2, PHLDA3, PIBF1, PICALM, PIK3C2G, PIK3C3, PIK3CB, PIM1, PIM3, PIP4P2, PITPNB, PITX2, PKN2, PLAU, PLAUR, PLBD1, PLD3, PLEC, PLEKHA1, PLEKHF1, PLEKHF2, PLEKHH3, PLK3, PLLP, PLOD3, PLP1, PLPPR4, PLRG1, PLS3, PLTP, PLXDC2, PMAIP1, PMEL, PMEPA1, PNISR, PNP, PNPLA2, PNPT1, PNRC1, POGLUT1, POLK, POLR1D, POLR1G, POLR2B, POLR2G, POLR2J3, POLR2K, POMP, PON2, POP5, POSTN, PPA1, PPDPF, PPFIBP1, PPIC, PPIH, PPIP5K2, PPM1G, PPME1, PPP1R12A, PPP1R12B, PPP1R13L, PPP1R14B, PPP1R14C, PPP1R15A, PPP1R18, PPP4R2, PPP4R3B, PPP6C, PPT1, PRELID1, PRKDC, PRNP, PRP4K, PRPF18, PRPF39, PRR13, PRR14L, PRR7, PRRC2B, PRRC2C, PRSS8, PRXL2A, PSAT1, PSIP1, PSMA1, PSMA2, PSMA3, PSMA4, PSMA7, PSMB1, PSMB3, PSMB5, PSMB6, PSMB7, PSMB9, PSMC1, PSMC2, PSMC3, PSMC5, PSMD1, PSMD11, PSMD12, PSMD13, PSMD2, PSMD4, PSMD6, PSMD7, PSME1, PSPC1, PTAR1, PTBP1, PTGES3, PTHLH, PTK2, PTMA, PTN, PTOV1, PTP4A1, PTP4A2, PTPA, PTPN1, PTPN13, PTPRA, PTPRZ1, PTTG1IP, PUF60, PUM1, PUM3, PWP1, PYDC1, PYURF, QPCT, QSER1, RAB11A, RAB14, RAB1A, RAB21, RAB40C, RAB5A, RABAC1, RABGAP1, RAC1, RAC3, RACK1, RAD21, RAD23A, RAD23B, RAD50, RAE1, RALB, RALGAPA1, RALGDS, RAN, RANBP1, RANBP6, RAP1B, RAPGEF5, RAPGEFL1, RARG, RARS2, RASD1, RASGEF1B, RB1, RBBP6, RBBP7, RBIS, RBM23, RBM26, RBM28, RBM5, RBM6, RBM8A, RBMS1, RBMX, RBP1, RBX1, RCCD1, RCN2, RDX, REEP5, REL, RERE, RETREG2, REXO2, RFC1, RGCC, RGS16, RGS2, RHOB, RHOBTB3, RHOG, RHOT1, RHOV, RIF1, RIGI, RIN2, RIOK2, RIPK4, RNASEH2A, RNASEH2B, RNASEH2C, RNASEK, RNASET2, RND3, RNF126, RNF19A, RNF20, RNF213, RNF216, RNF43, RNF7, ROBO1, ROCK1, ROMO1, RPA2, RPA3, RPF2, RPL10, RPL10A, RPL11, RPL12, RPL13, RPL13A, RPL14, RPL15, RPL17, RPL18, RPL18A, RPL19, RPL21, RPL22, RPL22L1, RPL23, RPL23A, RPL24, RPL26, RPL26L1, RPL27, RPL27A, RPL28, RPL29, RPL3, RPL30, RPL31, RPL32, RPL34, RPL35, RPL35A, RPL36, RPL36A, RPL36AL, RPL37, RPL37A, RPL38, RPL39, RPL4, RPL41, RPL5, RPL6, RPL7, RPL7A, RPL7L1, RPL8, RPL9, RPLP0, RPLP1, RPLP2, RPP25L, RPP38, RPS10, RPS11, RPS12, RPS13, RPS14, RPS15, RPS15A, RPS16, RPS17, RPS18, RPS19, RPS2, RPS20, RPS21, RPS23, RPS24, RPS25, RPS26, RPS27, RPS27A, RPS28, RPS29, RPS3, RPS3A, RPS4X, RPS4Y1, RPS5, RPS6, RPS7, RPS8, RPS9, RPSA, RRAD, RRAGD, RRM1, RRP8, RSF1, RSRC1, RSRP1, RTL8A, RTN4, RUFY3, RUNX1, RWDD1, S100A1, S100A10, S100A11, S100A16, S100A6, S100A7, S100A8, S100A9, SAA1, SACK1B, SACK1H, SAMD9, SAMHD1, SAR1B, SART3, SAT1, SC5D, SCAF11, SCAMP1, SCAPER, SCEL, SCFD1, SCOC, SCPEP1, SCUBE2, SDC1, SDC2, SDC4, SDCBP2, SDCCAG8, SDE2, SDHA, SDHD, SDR16C5, SEL1L, SELENOF, SELENOM, SELENOT, SEMA3C, SEMA4A, SENP6, SEPTIN10, SEPTIN7, SERBP1, SERINC2, SERPINA12, SERPINB2, SERPINB3, SERPINH1, SERTAD1, SERTAD3, SESN3, SET, SETD2, SF3A2, SF3B1, SF3B2, SF3B6, SFN, SFSWAP, SGCE, SGK1, SGMS2, SH3BP5, SH3GL1, SH3GLB1, SH3GLB2, SH3KBP1, SHOC2, SHPRH, SIAH1, SIAH2, SIKE1, SIRT7, SKA2, SKI, SKIC3, SKIC8, SKP1, SLAIN2, SLC10A3, SLC1A3, SLC20A1, SLC20A2, SLC24A5, SLC25A25, SLC25A4, SLC25A5, SLC25A6, SLC27A3, SLC2A1, SLC30A9, SLC38A2, SLC39A10, SLC3A2, SLC4A7, SLC66A3, SLC6A6, SLCO3A1, SLF2, SLIRP, SLPI, SLTM, SMAD1, SMAD5, SMARCA1, SMARCA2, SMARCA5, SMARCAD1, SMARCB1, SMARCC2, SMC1A, SMC2, SMC3, SMC4, SMCHD1, SMG1, SMG6, SMIM30, SMOC2, SMPDL3A, SNAI1, SNAPC2, SNCA, SNRNP25, SNRNP35, SNRNP70, SNRPA1, SNRPB, SNRPD1, SNRPD3, SNRPN, SNW1, SNX1, SNX21, SNX6, SOCS3, SOD1, SOD2, SON, SORD, SOS1, SOSTDC1, SOWAHC, SOX15, SOX4, SOX9, SPARC, SPARCL1, SPART, SPCS2, SPEN, SPG21, SPINK5, SPINT1, SPNS1, SPRR1B, SPRR2A, SPRY1, SPTAN1, SPTBN1, SPTSSA, SQLE, SQOR, SQSTM1, SRA1, SRD5A1, SRD5A3, SREBF1, SREK1, SREK1IP1, SRFBP1, SRGAP3, SRP14, SRP9, SRPRA, SRSF1, SRSF10, SRSF5, SRSF6, SRSF7, SSB, SSPN, SSR2, SSX2IP, ST3GAL4, ST3GAL5, STAG1, STAT1, STIP1, STK24, STMN1, STOM, STT3B, STX6, SUB1, SUCO, SULT1E1, SUMO1, SUMO2, SUMO3, SUPT16H, SUPT20H, SUZ12, SYNCRIP, SYNE2, SYPL1, SYT8, TACSTD2, TAF10, TAF15, TAF1B, TAF1D, TAF7, TAGLN2, TANC1, TAOK3, TAP1, TASOR, TASOR2, TAX1BP1, TBC1D5, TBX3, TCEA1, TCEAL9, TCF12, TDRD3, TENM2, TENT5A, TENT5B, TERF1, TET2, TEX30, TEX9, TFAP2A, TFAP2B, TGOLN2, TGS1, THBD, THEM5, THOC1, THOC2, THOC3, THOC6, THRAP3, THSD4, THUMPD1, TIA1, TIAM1, TIFA, TIMM10, TIMM10B, TIMM9, TIMP3, TINCR, TIPARP, TJP1, TLE1, TM2D3, TM4SF1, TM7SF3, TM9SF3, TMBIM1, TMBIM4, TMBIM6, TMCO1, TMEM106B, TMEM106C, TMEM123, TMEM126A, TMEM128, TMEM138, TMEM14A, TMEM167A, TMEM170A, TMEM204, TMEM223, TMEM230, TMEM237, TMEM245, TMEM258, TMEM54, TMEM59, TMEM87A, TMEM98, TMOD3, TMPO, TMSB10, TMSB4X, TMTC3, TNC, TNFAIP1, TNFAIP3, TNFRSF19, TNFSF10, TNKS2, TNNT1, TNRC6B, TNS4, TOB1, TOB2, TOMM20, TOMM7, TOP1, TOP2A, TOPBP1, TOR1AIP2, TOX4, TP53, TP63, TPD52, TPD52L1, TPD52L2, TPGS2, TPM1, TPM3, TPPP3, TPR, TPRKB, TPT1, TRAK2, TRIB1, TRIM2, TRIM28, TRIM29, TRIM38, TRIM44, TRIM7, TRIP11, TRIP12, TRIR, TRMT112, TRMT13, TRPM7, TSC22D3, TSHZ2, TSN, TSPAN3, TSPO, TSR2, TSR3, TTC14, TTC17, TTC19, TTC3, TTC32, TTC38, TTF1, TTF2, TTK, TUBA1A, TUBA1B, TUBA1C, TUBB2A, TUBGCP2, TULP4, TUSC3, TUT4, TUT7, TXLNA, TXNDC15, TXNDC9, TXNIP, TYMP, TYRP1, U2AF1, U2SURP, UAP1, UBA1, UBA5, UBA52, UBAP1, UBC, UBE2E2, UBE2G2, UBE2I, UBE2N, UBE2S, UBE2W, UBE3A, UBE4A, UBL4A, UBQLN1, UBR2, UBTD1, UBXN1, UBXN4, UBXN6, UCHL3, UCP2, UFM1, UGCG, UGP2, UHMK1, UNC50, UPF3A, UQCC2, UQCR11, UQCRB, UQCRH, USF2, USP10, USP33, USP47, USP48, UTP14A, UTP6, UTRN, UVRAG, UXS1, VAPA, VASP, VAT1, VBP1, VCF1, VCL, VDAC2, VEPH1, VEZF1, VKORC1, VPS13A, VPS13C, VPS13D, VPS26A, VPS26B, VPS28, VPS29, VPS35, VPS36, VPS41, VPS4B, VPS51, VRK1, VSIR, VSNL1, WASF2, WASHC4, WBP2, WDR3, WDR36, WDR73, WDR75, WNK1, WNT10A, WRN, WWTR1, XBP1, XPO1, XRCC5, XRN1, XRN2, YBX1, YDJC, YES1, YIF1A, YIPF4, YLPM1, YME1L1, YPEL3, YTHDC2, YWHAE, YWHAG, YWHAH, YWHAQ, ZBED1, ZBED2, ZBED6, ZBTB11, ZBTB7A, ZBTB7B, ZC3H11A, ZC3H12A, ZC3H13, ZC3H7A, ZCRB1, ZDHHC13, ZDHHC3, ZFAND2A, ZFAND5, ZFP36, ZFP36L1, ZFP36L2, ZFP91, ZFTRAF1, ZFYVE16, ZKSCAN1, ZMAT2, ZMYM2, ZMYND8, ZNF106, ZNF143, ZNF148, ZNF217, ZNF277, ZNF280D, ZNF292, ZNF326, ZNF33A, ZNF385A, ZNF431, ZNF503, ZNF518A, ZNF524, ZNF57, ZNF593, ZNF638, ZNF644, ZNF655, ZNF703, ZNF704, ZNF721, ZNF750, ZNF770, ZNF90, ZNF91, ZNHIT6, ZRANB2, ZWINT, ZZZ3
